Paper: PMC9001660 (part 2 of 2)
Gene lists read by software from the paper's tables and supplementary files (Rummagene). Names were converted to human gene symbols, whatever the organism studied; row order is not kept.

Column: 41467_2022_29173_MOESM5_ESM.xlsx-Fig_2b_cluster_DEGs-gene
Caption: the most significantly upregulated was NKG7, which is essential in the mobilization of cytotoxic vesicles**2**  Supplementary Data 2
Genes (1246): SLBP, PPP1CC, TOX, FGFBP2, DDIT4, ETS1, RPS17, MAPK1IP1L, GYPC, EEIG1, ILF3, IRF2BP2, YBX1, NR4A3, FOSL2, RHOB, ATP5MF, CCNH, LDHA, SF3A1, GSTK1, NKTR, ARPC5L, MS4A1, CAPZB, RPL14, OST4, IKZF1, RGS10, SRSF2, NBPF15, DAZAP2, RPS19, RAB5IF, ATF3, ILF2, LRRFIP1, ARHGAP45, COX8A, BCL9L, CLIC3, ADGRG1, MT-CYB, DUSP1, ATP5F1B, RPL32, APOBEC3G, C1orf162, S100A6, OFD1, M6PR, SINHCAF, ELMO1, RPLP2, RNF187, FLOT1, RPS27A, LSP1, WTAP, STAT4, CASP1, CNOT1, S100A4, METTL26, ABT1, S100A10, HLA-C, MBNL1, TUBA1C, NFKBIA, RPL7, MECP2, CFH, HSPA1B, EZR, CXCR3, ATP5MK, UAP1, CDKN1B, LMNA, RBMX, JMJD6, NGDN, WSB1, EVL, REL, NME4, SRSF10, RPS29, CCNL1, LAT2, CXCR4, IMPDH2, NELL2, PAXX, MAP3K8, BUD31, CES1, SF3B1, GABARAP, RASSF5, HLA-DMA, HSPE1, SRGN, RGS2, KLF6, CD40LG, MT-ND1, CRTC3, RALY, PRF1, WDR1, LRRC8C, ERN1, HCLS1, ANXA2, SPN, NECAP2, STARD3NL, GIMAP2, CD6, CIRBP, THOC3, CD74, RAB11B, SELPLG, GRK6, RPSA, PGAM1, CCL3, TSPYL1, RASA3, LPAR6, KLRC3, IDI1, SMARCA5, ITGA6, BLOC1S6, RABAC1, JUN, RPS6, PRMT2, MACO1, SELENOW, TRAPPC6A, RAC2, HCST, ORAI1, ZBTB1, PAPOLA, RANBP2, ABLIM1, RHOF, MBP, GZMB, HMGB1, PRDM1, CENPC, TRIP11, SBDS, USP16, SYTL2, CCND3, PPP3CC, TMC6, LY6E, HOPX, AP2M1, RPS27L, TMEM131L, HLA-E, EML4, GALM, EIF4B, PRR7, VPS26A, WAS, SELENOF, SRSF7, PRKCH, CD2, RPL9, FKBP8, SDF4, ETF1, PFN1, SYNGR1, MTERF4, B2M, PHF20, GAPDH, YWHAZ, RAP2C, CD8A, STN1, RPL3, NDUFA3, KIR3DL2, HNRNPM, HNRNPA0, CA5B, BCLAF1, CCL3L1, FHIT, RPS26, CMPK1, RPL41, S1PR1, ACTB, SLC2A3, ZFC3H1, HNRNPH3, PNRC1, RPS16, KDM2A, DDX3X, ZFAND5, ATP5IF1, CSDE1, SNAP47, ADRM1, PRDX2, OSTF1, LAGE3, RPS23, TPST2, H1-2, NUCB1, ADAM8, IRAG2, SELENOT, TCF7, HNRNPF, ISG20, OXNAD1, UBE2F, NCR3, FLT3LG, GRK2, RBM8A, RPS4Y1, TCF25, CREM, HLA-DPA1, DBNL, ATP5PD, CTPS1, DHRS3, CD55, PDIA3, C12orf75, ATP6AP2, SLC25A25, CYBA, VPS37B, SC5D, ARID5A, RPL10A, H1-4, CD3G, RAP1A, RPL34, GDI1, LMNB1, RPL4, AKIRIN2, FBXO7, RPL38, NUP54, MAX, RPL28, ATP5MG, NSD3, BTG3, PSMB9, ZNF331, XRCC6, OSTC, TOMM7, RIPK2, PDZD4, CSRNP1, TUBB2A, SORL1, HMGB2, PNRC2, PLEK, XCL2, TMA7, EIF1, NRBP1, TMEM14B, GBP5, LSR, RASGRP2, HINT1, P4HB, EIF1AX, H2AC8, PIM2, RPS13, TNFAIP3, TUBA1A, SLC1A4, PROK2, SERINC1, ERBIN, CYTH4, RPS2, XCL1, HLA-DQA2, SRSF3, RPL5, CCSER2, DSTN, RPA2, MORF4L1, CHST12, MYH9, TLE5, SNX17, FKBP11, NR1H2, CITED2, ADRB2, RAC1, GPR183, CLNS1A, MAFF, SPON2, ARPC5, BTG2, NPM1, MAD2L2, ARRDC2, ATF7IP2, BIN2, NDUFS5, MCOLN2, ARHGAP10, SLC38A1, ATP5MC1, DDIT3, DIP2A, GPR174, CELF2, HSPA1A, SMIM29, RGS1, DEGS1, CD28, RSL1D1, LAPTM4A, SATB1, ARL4C, KCNA3, UQCRHL, ARAP2, SELENOM, KLF9, ISCA1, GET4, LIMD2, IL2RB, IL2RG, PABPC1, EIF2A, RPS9, AKNA, PLP2, CD320, SRP14, S1PR4, BZW1, HERPUD2, TRABD2A, SMG1, IFIT2, H2AC6, OPTN, PPHLN1, MSN, PSIP1, EIF5A, RELB, TYROBP, ELOC, SNX3, GLIPR1, TAGAP, PTPRE, TTC38, RPS25, HSPB1, ITM2A, H3-3B, TNFSF9, STK4, THRAP3, DUSP5, MT-CO2, ARF1, SNU13, EEF1D, MVD, ATP5PB, OSER1, ATP6V0E2, SDCBP, PIM1, APEX1, IFNGR1, PARL, RPL6, CD44, COX7A2, UCP2, ACAP1, STING1, RNASET2, SSR4, GLIPR2, SLC75A1, MATK, BCAS2, ANXA5, RPL15, CDC123, ELF1, RPS20, PPP2R5C, RPS4X, BAZ1A, HNRNPA1, SH3YL1, FXYD5, SRRM1, MT-CO3, SESN3, GPBP1, PPP1R10, TGFB1, TPM3, GPI, RPL35A, EIF3H, CD48, WDR83OS, RTF1, RSBN1, HSPD1, RAMAC, RASSF1, RUNX3, CYRIB, NSA2, WHAMM, SYNE1, INPP4B, YPEL5, HADHA, TBC1D10C, FKBP5, KLF2, RPL22, GNG5, NME2, IL32, CAPN2, BIRC3, CD8B, COPS9, PSMB3, PRXL2C, DBI, ZFP36L2, CEP78, CORO1A, COG3, CYBC1, CCL4L2, NAP1L1, ZNF683, NOP58, RTRAF, ARL4A, VIM, FCRL3, SF3B6, IL4R, RBM3, SUSD3, SYPL1, IGFBP3, SLA2, PTPRC, PDCD4, RNF19A, DDX21, SCGB3A1, SYTL3, SAMHD1, RAB37, TERF2IP, SUN2, RNPS1, PLXND1, IER2, THEMIS, CTSD, CD53, TC2N, SERINC5, ARMH1, HNRNPD, BTN3A2, DENND2D, FOSB, PRR13, ENO1, CD7, RNH1, AMD1, ITGA4, DCP1A, ARID4B, GPSM3, RBL2, RNMT, WDR74, HMGN2, RILPL2, ISG15, EGR1, BHLHE40, GZMA, FGR, MRPL22, GTF3A, TRA2B, SPOCK2, HLA-DRA, BUB3, FCMR, GPX1, HNRNPK, LTB, BTG1, MAPRE2, CAMK4, RPS5, RIC3, PEBP1, NAXE, ANXA1, SUMO1, CYLD, LAG3, PEPD, AIF1, MT-ND2, HNRNPDL, ATP6V1G1, SLC25A3, CD4, ATP5F1A, RTKN2, RPS6KA1, SRP19, GORASP2, TAP1, IRF4, PPP2CA, RPS28, PIK3IP1, GABPB1, PLEKHF1, IL7R, PRRC2C, VAPA, ITGA5, MGAT4A, UTS2, STAT3, RPL36, AREG, CACYBP, TMEM87A, RPL37, CCR7, SH2D1B, MYL6, ARPC2, GATA3, THUMPD1, LYN, TTC17, TIGIT, HNRNPL, RACK1, WHRN, CNBP, ODC1, PPP1R18, PDE4D, CDKN2D, LIMS1, ZBP1, CD47, ADGRE5, CD69, SGTB, LEF1, SELENOH, TUBB, PSMA7, PTP4A1, C1orf21, RPL26, TRAF3IP3, ST13, BDP1, ZC3H12A, STMN3, GOLGA4, HLA-G, RANBP1, RIC8A, CAP1, PXN, HNRNPUL1, RBM25, PPP1R15A, FNBP4, TPT1, TAX1BP1, NDUFB9, ARHGEF1, CYB561, CD52, VASP, RPL18A, SF1, RASGRP1, ICAM1, PPP1R2, C12orf57, TERF1, IL16, PNPLA8, NKG7, MT-CO1, RPL29, BEX3, CDC42SE1, NR4A2, LDHB, HECTD1, NBEAL1, ATP5F1D, KLF3, RSRP1, HMGN4, HPCAL1, SAR1A, SRRM2, PRPF40A, CFLAR, ITGAM, SH3BP1, DDX5, STRAP, BUD23, SEC61B, B4GALT1, LEMD3, ELL2, TXNIP, MT-ND4, RPL12, INSIG1, DNAJC1, EIF4A2, PHB2, EIF3E, FCGR3A, APMAP, CAMTA1, BCL2A1, SELENOS, H1-3, AOAH, CNN2, TMEM109, RPL17, ZYX, ID2, ARHGAP4, IFNGR2, TNFRSF9, PPP1CA, ANKRD28, STMP1, COX6C, EWSR1, CNOT8, PGGHG, PDE4B, NBDY, CLEC2B, RHOA, LENG8, COPS3, RPL39, USP36, POLB, IRF7, ARID5B, TSHZ2, KDSR, IPCEF1, REEP4, PTGER4, TIFA, SH3BGRL3, RPL10, TSPYL2, CIRSR, CD96, CCL5, TENT5C, HLA-B, GNLY, ALOX5AP, PTGER2, CCDC107, UBE2D2, TGFBR2, SOCS1, IFITM3, IGBP1, EIF4EBP1, SH3BGRL, AQP3, CRYBG1, HLA-DRB1, CYSTM1, STOM, OCIAD2, PIK3R1, RPL13, RPL37A, PRPS1, OXA1L, KLRB1, MT-ND6, TRAPPC1, PARP8, LGALS3, EDF1, PECAM1, TRIR, MRPL10, ADTRP, CD82, RO60, RPS12, SURF4, RAB9A, LGALS3BP, CMC1, PNN, NCOA7, NPDC1, ARPC1B, PRELID3B, STMN1, MT-ND4L, APOL6, CTSC, TESPA1, RNF138, ALKBH7, PTPN6, IKBKG, TMEM243, RPL19, CASZ1, HAUS3, SRP9, CSNK1D, TNIP2, RPL18, KLRC1, RASIP1, LCP1, EPC1, RPS8, BEX2, TIPARP, R3HDM4, ARF6, JUNB, ATP1A1, UFD1, UBE2J1, SCML4, ZEB2, CMTM7, RPL24, PKM, TMED10, METRNL, LCK, FLNA, EEF1A1, SMARCA2, VIPR2, CRTAM, UBL4A, TMEM9B, CBLB, PDCD1, CDK17, SYNE2, TTN, RAP1B, SOCS3, HLA-A, MT-ND5, ASCL2, TMSB10, LAT, PMAIP1, EEF2, DBF4, IFITM2, PARK7, FYN, FTH1, ATP6AP1, ZAP70, RPS15, SCP2, RNF125, EMB, ASB8, CLK1, PDLIM1, TXNDC12, PDLIM2, PRSS23, RPS18, SIRPG, IL21R, ZDHHC7, ICAM3, RELA, SARAF, XBP1, C9orf78, C16orf54, NUP98, P2RY8, MYOM2, SNRPN, KLRD1, HSP90AA1, RSRC2, KLF10, MESD, POMP, EIF2S3, CASP8, SELL, CCL4, SLC10A3, PNPLA2, H2BC15, H2AJ, SERPINB9, PITPNC1, CNOT6L, KHDRBS1, COMMD7, UBC, THEM4, RPS3A, ARHGDIB, COL6A2, ZFP36L1, ATP5ME, CHD1, CNBD2, POFUT2, TMEM107, ALG13, PLEKHG3, CYCS, LAPTM5, SH2D2A, MAZ, SYAP1, TMEM123, IL6R, TTC39C, NCF1, WASHC1, OCIAD1, TNFSF8, PPP6C, ARRDC3, COX6A1, ELOB, ANXA11, ENC1, PSAP, DUSP2, SRRT, RIPOR2, IQGAP1, IGFBP4, SAP30BP, TAGLN2, CD244, TXK, GZMK, TRAT1, LEPROTL1, MED15, FCRL6, NOSIP, CYTIP, BEX4, CRTAP, RPS14, MYL12A, MCL1, PPP1R11, FTL, NDUFB1, ATP5MC2, PPP1R16B, SELENOK, CD27, RPLP0, MYADM, UPP1, GPX4, ARL5A, PRPF8, ARHGAP15, SNX9, ZBTB25, PLAAT4, SIVA1, EEF1B2, TUBA1B, PFDN2, TAPBP, NDUFB10, LDLRAP1, ANXA6, PPP1R14B, PHF1, MFNG, ARL6IP5, FAU, H2BC18, ERAP2, GTF3C1, DDX24, MAT2B, PPM1A, MCUB, ITGB1, SMIM3, SPINT2, KLRG1, ZC3H15, BIN1, CEBPB, MMP24OS, HSP90AB1, MEAF6, JPT1, SERP1, MCRIP1, RGCC, RPL36AL, GOLGA7, SON, GHITM, APBA2, PRKX, ADSL, GABARAPL1, SUPV3L1, TUT4, RPS15A, AFF4, TOB1, KMT2E, TRIM22, GMFG, RPS27, COTL1, MYBL1, AKAP13, RPL36A, LAMP1, CCL3L3, CHCHD10, HLA-DQA1, NFKBIZ, CD3E, PSMD7, IFNG, DDX17, RCAN3, SH2D1A, PPA1, REX1BD, SERF2, DGKA, TENT2, TMF1, RHEB, RNF213, ARHGDIA, TSEN54, PCED1B, S1PR5, ANKRD12, ATP5F1E, RPL8, UQCRH, DDX3Y, BCL2, NCOR2, OGA, TNFAIP8, UBE2B, PBXIP1, RPL11, RPL30, MT-ATP6, CCNI, JUND, CMTM8, LITAF, SF3B4, STX11, BSDC1, TSC22D3, TMIGD2, CD300A, HLA-DRB5, CHMP7, DHRS7, ATP5MC3, TUBA4A, TECR, VAMP2, RFTN1, CALM2, FBL, MAF, MZT2B, FAM177A1, RBM38, VSIR, ATG2A, IDH2, CFAP20, GIMAP7, EPHX2, ERG28, KRAS, H1-10, ADD3, DNAJB1, CD164, HNRNPA2B1, GADD45B, CTSB, PTGES3, S100A11, SERPINB1, UBE2N, ANP32B, PCBP2, CRIP1, CLIC1, PYURF, PGK1, IFRD1, G3BP2, PDE3B, A1BG, TNFRSF25, SNRPA1, VCP, SLC25A5, LYST, HNRNPLL, RNF114, IL10RA, MAL, ATP5F1C, GTF2B, CMTM3, PAG1, ARRB2, ZFP36, NDUFAF8, ITM2B, SRSF5, RPL13A, MT-ATP8, RPL7A, DNPH1, GLRX, SIT1, RPS7, FYB1, C1QBP, KDM6A, GNB2, AP3M2, ZNF394, RGS19, BCL7B, NR3C1, CAST, RPS24, HSPA5, UBE2D3, CTSA, PDIA6, YWHAQ, MT-ND3, TNFRSF1B, PIM3, ACTR3, PLK3, SMCHD1, SMIM26, GDI2, SLC7A5, CENPK, EAPP, HNRNPA3, B3GNT2, MT1X, SLC25A6, RHOH, PASK, DNAJA1, DDOST, DUSP4, ZNF292, TMBIM1, DNAJB6, AHNAK, CASP4, HSPA9, PER1, HSPA8, CLEC2D, FOS, CALR, HERPUD1, TMC8, CERK, NOP53, RBM39, CD5, STAT1, BACH2, TRAF4, BSG, ATP5MJ, FUS, COX7C, STK17B, EIF1B, PTPRCAP, TIMP1, MYC, NHERF1, NACA, ZNF800, TACC3, PRP4K, KLRF1, PRNP, BCAP31, RNF166, HMGN1, MAPK1, G6PD, NDFIP1, MYL12B, USP15, CEMIP2, PPT1, PTDSS1, TAF7, PCBP1, LAIR1, SIGIRR, ANXA7, RPLP1, IL6ST, EIF4H, PTGDS, SHISA5, ITGB2, INTS11, ACTN1, ATP5PF, EIF3D, DDX6, EMD, CD247, TMSB4X, IDS, GGNBP2, DHX36, LCP2, EIF3L, VMP1, ACTG1, FOXP1, RSL24D1, RTF2, AUTS2, RPS21, VDAC2, SAT1, ALDOA, GZMM, RASA2, RPL21, FKBP1A

Column: 41467_2022_29173_MOESM5_ESM.xlsx-Fig_2g_STAT3_DEGs-gene
Caption: the most significantly upregulated was NKG7, which is essential in the mobilization of cytotoxic vesicles**2**  Supplementary Data 2
Genes (306): ICAM3, NCR3, HLA-C, NHERF1, TBC1D10C, CAP1, PBXIP1, GTF3C1, PABPC1, NPDC1, CD74, SELENOK, IL10RA, RPS17, TMC6, PDLIM2, PTGDS, TMEM109, EEF2, TMEM230, NDUFA13, PAXX, NFKBIZ, RPN1, TMA7, STAT1, ATP5F1A, CD7, AREG, MBP, LRPAP1, GNB2, LCK, UBE2F, TRIR, NDUFA11, HLA-DPB1, RGS2, SYTL1, NKG7, CYCS, RHOH, ATP5F1D, HLA-B, NBDY, RPS4Y1, BIN2, S100A10, BCL3, SFPQ, CD3E, TNFAIP8, SH2D1B, TAP1, MT-ND1, DDX24, RGS1, TPM4, CCL4L2, FABP5, PTPRA, ATP5MC3, GRAP2, TLE5, RPS20, CORO1A, ARRB2, ANXA5, PCBP1, SAMD3, SH2D2A, DDIT3, DDX21, ATP5F1B, SNX17, RNF19A, STAT3, WAS, LSP1, KLRG1, SORL1, MYADM, SERPINB1, H1-10, KLRC3, FCRL6, CD6, APMAP, CTSW, PPP1R18, EEF1A1, CD52, TPT1, ATP5PF, PTGDR, RBL2, CMTM7, THEMIS, ATP5MK, RBM39, RPL13A, ANXA6, STARD3NL, RPL26, SELPLG, LCP1, CEMIP2, RIN3, BLOC1S1, NR4A2, HLA-DQA2, HDAC1, SF1, DDT, METRNL, ATP5MC2, CD300A, COTL1, CELF2, YWHAQ, MT-ND6, COMMD6, KIR3DL2, GZMM, CRTAM, TSC22D3, PFDN2, HLA-DQA1, KLRB1, IFITM1, MT-CO1, CORO1B, ATP5MF, TNFSF9, PDE4B, GZMA, DUSP2, RAB5IF, MCUB, RHOB, ITM2A, GSTP1, ARHGDIB, SAMSN1, GNLY, EHD1, LDHB, TNF, RPLP0, SELENOF, AOAH, GIMAP4, H4C3, NOP53, ATP5IF1, DDX6, IDH2, IFITM3, CD2, NDUFB1, RPL4, SPOCK2, RAC2, ITGA4, REX1BD, NME2, TPST2, IFNG, LY6E, MT-ND5, STMN3, FOS, PHB2, FYB1, CSNK1D, MT-ATP8, LGALS3, KRAS, MT-CYB, LPXN, FAM177A1, RPS29, SIRAL2, IFITM2, SDCBP, RIPOR2, MAFF, SLC25A6, PTPRCAP, ARID5B, GIMAP7, HLA-DPA1, RHOC, ATP5PB, RPS27, RACK1, XCL1, RABAC1, PXN, C1orf162, PMAIP1, ZNF331, CDC25B, RPL23A, MT-ATP6, CXCR4, RPS26, TSPYL2, CMC1, CHURC1, RGS10, DDOST, ATP5MG, TOMM5, DNAJB1, RPL39, CCL3, SELENOW, CASP4, PRSS23, ITM2B, CTSD, DNAJA1, AP2M1, MSN, SELL, RPS28, TOX, ATP5F1E, DNAJC1, GZMK, LY9, LAPTM5, SHISA5, LYST, SLC1A4, GPI, RPL27A, VAMP2, PRDM1, CAMK4, ANXA1, SIT1, H1-2, APOBEC3G, HLA-E, RPL34, BIN1, PPP2R1A, LCP2, LAT, PTMA, TC2N, MICOS10, GALM, SLC7A5, SRRT, TSC22D4, CD5, JUND, PSTPIP1, COX17, THEMIS2, ELOB, IL7R, CCL5, CD8A, HLA-A, ARHGAP45, FUS, RPL37, ENO1, RASAL3, KLF2, CD8B, RGCC, CISD3, VSIR, P4HB, CD44, TRA2B, RPL36, MT-ND3, S1PR1, GPSM3, CD3G, NDUFA3, PTGER2, PECAM1, NSD3, IL2RG, ERAP2, BTN3A2, RPS10, PRMT2, ATP5MJ, ZEB2, RPSA, RPS21, MYH9, TAGLN2, PTPRC, PPP1CA, PSAP, TOB1, CLEC2D

Column: 41467_2022_29173_MOESM5_ESM.xlsx-Fig_3g_timepoint_DEGs-gene
Caption: the most significantly upregulated was NKG7, which is essential in the mobilization of cytotoxic vesicles**2**  Supplementary Data 2
Genes (428): LAT, OGDH, CD69, CCL4L2, RASGRP2, TIFA, IKZF2, TUBB4B, UCP2, LGALS3, SRGN, LTB, GLIPR1, PRELID3B, BZW1, ITGA5, RPL4, ARID5B, SNX9, ITGAM, PRMT2, RAP1B, RPLP1, SIRPG, ATG2A, PTPN22, SMIM3, FABP5, RPL14, MAPK1, SPTAN1, ITPKB, EIF1, DNAJB1, TRAF3IP3, FNBP1, GABARAPL1, DRC9, HLA-DPB1, TLE5, GNLY, HLA-DQA2, CD5, ADAM8, PNPLA2, PDCD4, NR3C1, PDE4A, RNF19A, CSNK1D, PTMS, SPON2, PTP4A1, FOS, ANXA1, UBC, SLC2A3, SERTAD1, SBDS, OSBPL8, INPP4B, TOX, CD300A, TSPAN2, SLC25A5, KLRC1, SRSF5, LAPTM5, STING1, SPOCK2, UBL4A, SLC44A2, CCL5, H1-2, THEMIS, OSTF1, SH3BGRL, EVL, CRTAM, CARD16, C12orf57, BIN2, PLCG2, S100A4, FGFBP2, GZMH, SLC7A5, IL21R, ANTKMT, ADGRE5, CD2, IGFBP4, ATP5MC3, ADGRG1, RPL23A, IGBP1, TUBB, TIGIT, FTL, HLA-DQB1, BST2, SELENOK, EZR, ZC3H12A, TSC22D3, LAIR1, ZBP1, CD8A, SRRT, SOCS3, G3BP2, HIGD2A, COTL1, JUNB, TTN, NBDY, XCL1, TNFRSF9, HSPA8, BTG1, MT1F, PABPC1, RTKN2, ISG20, MBP, SFPQ, STMN1, PRKCH, H1-3, NDUFB4, FCRL3, TUBB2A, H2AZ1, A1BG, PDE4D, PDE3B, RILPL2, ITGB1, CSRNP1, ZFP36, NSA2, RPL39, PRPS1, IFRD1, TIMP1, CASP4, SIT1, ATP5PB, PARVG, PSAP, HERPUD1, PKM, SATB1, PPP2CA, OSTC, C1orf21, LSR, VAMP5, STOM, PTPN4, TNIP2, HSPA5, TUBA4A, PAPOLA, CLIC1, CRBN, ENC1, ZNF683, DDIT4, PIK3R1, ANXA7, TNFAIP3, CES1, YPEL5, CTSA, TLE3, H2AJ, MCL1, SAMSN1, CTSW, TNFRSF14, RPL36A, H3-3B, SERPINB6, CD3G, ITM2A, ATP5MC2, METRNL, PRSS21, ALG13, NME4, XCL2, RPL36AL, DSTN, ISG15, CCND2, CLEC2D, C12orf75, CXCR4, RBIS, TMBIM6, NFKBIA, GIMAP7, JUN, UQCRB, COX6B1, HLA-DRA, CD320, CHI3L2, CBLB, SLC75A1, SNRPD2, CD82, GIMAP4, POMC, DUSP1, YWHAQ, NR4A3, GPR137B, HLA-DRB5, KRAS, RGS10, SYTL2, FXYD7, ETHE1, TCF7, SYTL3, HOPX, MGAT4A, MAFF, ALOX5AP, PTGER4, TBX21, HMGN3, YBX3, ATF7IP2, CCL4, KAT6B, AGPAT4, PXN, CHST12, GBP5, RASIP1, HLA-DQA1, GZMK, MAP3K8, CCL3L3, RPS18, UPP1, SELL, KDSR, PRNP, FLNA, CYCS, NELFCD, GGA1, CD27, MCUB, ARL4C, EIF4G2, EIF4A1, HSP90AA1, RIN3, SLA2, ARRB2, NFATC1, HLA-DPA1, GRAP2, EML4, NCOR2, UBE2A, DHRS7, STAT3, CTSC, MATK, KLRC3, SOCS1, PRSS23, SYF2, COX7A2L, ASCL2, LY6E, FCGR3A, CD160, CEMIP2, FAM177A1, BTG2, RPS24, GYPC, ATP1B3, ZFP36L2, RPL8, IL5RA, FOSL2, TNF, SORL1, HSPE1, BEX2, RGCC, ICAM1, STX11, PDE4B, CD7, EIF3F, KLF2, PIM3, SKAP1, CCL3, SH2D1B, TUBA1B, TTC38, NKG7, KLF3, RAP2C, ELL2, SH2D1A, TUBA1C, ATP5F1A, NIN, RASGRP1, CCNL1, RPL13, FCRL6, CD6, LYST, RPS26, DNAJA1, DUSP2, SSBP3, ZNF331, PLEKHA1, RPL36, RGS2, CD81, ID2, TTC39C, DDX24, OXNAD1, APEX1, IL10RA, ZYX, CTSD, MRPL10, HMGA1, LDHA, MS4A1, DDX3X, NDUFS8, SYNGR1, PSMA1, HLA-DMA, CASP1, COX17, GRK6, RGS1, NR4A2, CMC1, CAMK4, APBB1IP, PRDX2, LAT2, PTGER2, BCL3, SH3BGRL3, IER2, IFI6, CLEC2B, THOC2, LEPROTL1, CHCHD10, GSPT1, SURF4, CISH, ZFP36L1, JPT1, ARPC1B, STAG2, S1PR1, LIMS1, RPL24, SSR2, NDUFA1, YBX1, FIS1, SLC10A3, KLRD1, RBM3, CD8B, GPSM3, PECAM1, NFKBIZ, LTBP4, GPR141, RHOB, C1orf162, GZMB, EFHD2, PRR7, ITGA4, ABI3, PLP2, FUS, LDHB, ELMO1, ARHGDIA, SMAP2, SELPLG, RAP1A, CHMP1B, NCR1, SYPL1, USP36, SRSF7, NCR3, CNN2, FLOT1, DUSP4, APOBEC3G, CD74, PITPNC1, TMSB10, PLEKHF1, MT-ND5, COX6C, HLA-DRB1, KLRG1, SAT1, TNFSF9
